Paper: PMC6052151
Gene lists read by software from the paper's tables and supplementary files (Rummagene). Names were converted to human gene symbols, whatever the organism studied; row order is not kept.

Column: 41398_2018_177_MOESM6_ESM.xlsx-Sheet1-Unnamed_18
Caption: gene expression profiles of isogenic RELN-del and their parental neurospheres (Fig. 1g, Supplementary Table **3**)  Supplementary Table 3
Genes (852): PPP1R11, MYF6, OGFR, PHOX2A, LRRC39, S100A7, TUT4, SYNGR3, CA6, LOX, NUP42, TRIQK, CAMK1D, SPOCK2, TULP1, DDX17, DEFB124, PRRT2, GPR137, C20orf144, CNTRL, POTED, RRP12, LY9, INSC, LRP10, ZNF350, AVPI1, H2BC1, GOLGA6L4, TRIM23, KRTAP4-1, MMP28, PXMP4, OR1L6, CUBN, PTPN11, LANCL3, OGDHL, PCDHGA7, CCL24, STPG3, TNFSF12, ADGRA3, OPLAH, IL18RAP, ADAD2, OTUD6A, COL11A2, HSPB2, FBXO31, TRAF1, ACTBL2, TPBGL, SHISA5, LAMB1, G6PC3, PLD1, TARP, CAPNS2, PUM2, WASHC2C, ZNF268, NLRC3, AP1B1, CCDC191, ALG1, CCDC9B, ALPK2, MSH6, LRRC37A2, MAGEB17, ZNF846, ADISSP, SLC22A9, PHKA1, SYNGR4, COL13A1, CCDC18, GPAT2, SMG1, SENP7, CIMIP6, CCDC102B, DNM3, MTX3, SYNE1, SYCP1, HMX1, ZNF620, DNAJC27, DZIP3, ZNF705G, DEPDC1, ZNF382, RFPL3, OTOF, SLC29A4, IRF9, PAXBP1, LRRD1, ATP6V0E2, GPSM1, TNR, PDE9A, PIK3R5, KRT8, CCDC172, CFAP46, CCDC171, COLGALT2, KRTAP5-4, PTPN5, TAS2R60, CD300LB, ADRA1A, ZBBX, PBLD, RAPGEF2, MT-ATP8, KRTAP4-7, NAIP, CD46, C1orf226, KLC2, CD72, KNL1, RBM41, TMEM82, FAM91A1, EVC, ADAMTS5, GPAA1, KANK3, ARHGAP4, AGFG1, BCAR1, SMIM35, NR4A1, RAB42, CDIP1, RRH, CERS3, UTF1, LKAAEAR1, TTLL9, ARHGAP33, CGAS, KCNQ4, LGR6, EDA2R, ANK3, PLEKHG5, CPLX2, KRTAP19-2, SET, APELA, SORCS3, SMCHD1, BKGD, TSPO2, ANOS1, EPHX3, GNRH1, CNIH2, ZGRF1, CBX3, OXER1, FBXO43, CFAP47, PDE4D, VILL, TYROBP, TAS2R14, HNRNPCL1, ACCS, PRB3, ATP6V1H, KRTAP10-10, GSDMB, HSPA2, FHIP1A, MYMK, ZNF563, IRX4, TGM6, KATNB1, PRG3, NMNAT1, RBM15, APOL1, OXR1, SUSD4, SPTY2D1, C4orf51, ZFAND4, OPN4, TRDMT1, CSF3R, SLC11A1, OSCAR, RUNX2, PRTFDC1, FAM167B, TUSC1, CLMP, RIPPLY3, INVS, FMNL1, ACBD5, FAM131C, BRD3, KCNH3, AKAP12, ZNF334, TCEA3, PCDH19, QKI, SECISBP2L, SLC16A5, ZNF37A, DEGS2, TBXA2R, ANKRD36B, HMGA2, SLC9B1, GIGYF2, REPS2, KRT7, EXD3, ABHD2, FMNL2, TAS2R30, PARP4, XCR1, FAM133B, UBE3C, LCE1E, NOP56, TSTD1, RABEPK, SLC6A9, SFTPA2, RALGAPA2, DZIP1, ZNF365, ESAM, PRDM5, HOXA9, GOLGA6L9, SNRPC, SNX10, RAMP2, SLC44A5, GUCA1B, CAT, TERF1, RABGAP1, LRRC74B, CHTF8, TAB3, NOTCH1, SLC22A14, LPCAT1, PIBF1, TMEM120B, MCOLN1, RARA, TNXB, CALCA, IAH1, RTN3, RBAK-RBAKDN, SLAMF1, SLC4A2, IRAK3, TRIM4, CACNA1A, MAPK12, FMN2, FFAR1, EFCC1, CUL4B, ABI3, HCAR2, KRT79, AQP4, OLFM1, ASCL5, TP53INP2, VPS13C, ADAMTSL5, AGTPBP1, RTN4RL1, SCUBE1, SLF2, PABIR3, SLC39A7, SPTLC2, CFAP100, DENND1B, FTO, MOG, PA2G4, SAXO6, KIAA1549L, CGREF1, INPP4B, NCR1, PEA15, SRL, CDX1, TSPOAP1, ZNF793, COL26A1, AANAT, TWSG1, MUC2, FRS3, PCSK1N, CD8A, SFXN5, ARL17B, PBX4, PRR36, COL1A2, MST1, PIKFYVE, SLIT1, POTEB3, NPLOC4, TMEM222, NMNAT2, SHTN1, ZC3H13, NKX2-3, ATP6V0D1, ASB10, VEGFD, PABPC3, DOK7, DYNLT5, TCHHL1, LDHC, LRRC36, NANOG, NAA60, NKX1-2, PRKN, PCID2, ZNF385C, PPAN-P2RY11, CIMAP1D, FLYWCH2, PLBD2, POLR2F, PHF20L1, GNRH2, KRT9, POTEM, WASHC1, SYP, KRTAP4-8, C8orf33, LCE1C, TRANK1, ZCWPW2, RNF113B, LRRTM4, CPSF2, HDGF, MPZ, FAM229A, SDAD1, LCE1A, WNT2B, KRTAP19-5, CDRT15L2, KRTAP19-1, MDM4, CA5B, MUC4, ZNRF2, ZFTA, BHLHE23, VWA7, BEST4, STK32C, CERCAM, CTSA, NOL6, RPA4, CCNK, FAR1, EMX1, MSL3, C10orf105, CYYR1, C21orf58, LYNX1, NKX2-1, CTRB2, COL9A1, RTBDN, TOR2A, KRTAP19-8, TEAD2, TAS2R46, GLS, MYADML2, SLCO1A2, C20orf204, BAIAP2L1, PIAS4, CGB2, GML, TNP2, MRTFB, MAPK8IP1, SPRR2D, PHF11, KLF13, PHF8, GPR20, NYNRIN, LRRC9, DPEP3, SUPT3H, USP11, MKI67, NTRK2, POU6F2, ZNF518A, HSPB8, CRTC1, CTBS, TONSL, ADAM15, NSUN7, FOXO4, KIT, FAM228B, GPR152, CCDC170, CBX2, SCART1, RAPGEF4, EWSR1, XKR6, LUM, XDH, KCNRG, BRF1, UBXN11, USP32, RGP1, KPNA5, STARD13, HAMP, HMCN1, TRAPPC14, TMEM225B, TFE3, GYPA, ANKRD36, ZNF408, ATP1A4, RUFY4, CLYBL, PIK3C2B, BCR, TRPC6, ZMAT1, NUTM2B, ZC3H8, CSRNP1, CD79A, PLD6, PRR33, ANXA2, ARHGAP35, FOXN4, H2BW2, ANKRD18B, KIF22, DMWD, ZNF569, SLC37A2, SYT6, KRT32, ZDHHC20, NXF3, KRTAP3-3, SSH2, KCP, HLA-A, MT3, DBF4B, CFAP107, MARS2, RHBDL1, PFKL, BCL10, CASKIN2, AGBL1, ZCCHC7, DYDC2, POU2F2, ZNF562, GLI4, PTPRK, NMUR1, CEBPZOS, KATNAL2, SPDYE5, LAMA4, EQTN, RALYL, WHAMM, SCAPER, SDF4, KCNC3, SCG5, BSCL2, HIF3A, ZNF468, KRTAP6-1, RUNX1, OR51F1, CLXN, HLA-DRB3, ASTN2, MAB21L2, H4C3, POTEI, LRRC2, ATXN3L, MEDAG, TOR3A, ECHDC2, DISP1, CLIP4, LMX1B, GRB7, NKG7, HES3, BLZF1, TUBA4A, AIDA, WDTC1, APOLD1, CFAP210, ANAPC16, ATXN2L, CDKL2, GHSR, PDZD4, ZNF621, PIGS, KRTAP20-2, JUNB, ZNF492, COG8, NSD1, CACNA1E, IQSEC2, PDE8B, CFAP58, TGFB1, KHDC1, GBP4, BBS5, CCDC125, WDR74, E2F7, LETM1, PPP1R14A, LHX3, MSH5, DTWD1, KRTAP5-2, IGSF8, PLXNA2, BTN2A1, ARHGAP11B, ACKR5, LYPD8, RBM23, NEUROG3, NEURL1B, STXBP5, EDRF1, HCN2, USP47, CLEC2D, TGIF1, GPX3, CDK1, RAB44, CENPC, PPDPF, SLC27A4, ARHGAP19, NINL, CTSD, BEX5, DPRX, SP7, MROH5, H3C11, REXO1, GPR3, PHACTR2, OR5V1, RERG, PPM1K, MXRA7, GTF2IRD2B, ARGLU1, PTPRN, ITM2C, SLC22A31, EFCAB3, PALM3, MSL1, ZNF572, KCNQ2, ZMYM2, UEVLD, SPNS3, FAM13C, DDX50, TMEM178A, ZNF205, FAM178B, CHRNB3, RBM33, NUTM2D, MYL9, SLC2A8, DCUN1D2, C6orf163, POU2AF3, KCNT2, NPB, GAS2, KRTAP9-1, PKN2, SLC14A2, PPP1R12B, TPM3, ROR2, DNAI4, TIAL1, CRH, CD3E, MED23, LTK, STMN1, SIGLEC6, COL1A1, PLAAT5, MFAP4, HLA-F, TNNI2, NKAPL, GOLGB1, ASB16, OR2H1, CNMD, ATP7A, TAS2R19, ZRANB3, KIRREL2, RNF180, TSEN2, RNF185, CXCL5, ACTL8, TAS2R10, CCR5, SSH1, C8orf58, SH3TC1, RGS22, AOX1, MYH14, GCGR, CFHR4, PRSS36, CUL9, DIAPH2, CD37, MCTS2, ZNF497, KRTAP1-3, PHOSPHO1, CHD5, SLC6A18, CPNE8, CLDN19, OGA, TSPAN10, C15orf62, SYT8, ARHGEF15, PPP6R1, HOXB2, CYP2B6, ARVCF, ZNF607, ZC2HC1A, CCDC177, TESMIN, SF3B4, LGALS7, SLC1A3, PTPRC, PKD1L2, TAAR5, CENPI, HRH1, CEP290, LPCAT2, NUDT8, CLEC4M, CCDC66, SYNJ2, PHACTR1, GEN1, EDNRB, AAK1, RIPOR3, C2orf72, TFAP2B, COPS9, CDH22, PRLHR, SOX6, KRTAP5-11, WNK1, REEP1, WNT3A, GSAP, CROCC, BTD, SEL1L, CSNK1A1L, DDX10, CEBPE, TMEM238, RSPH9, NKX2-8, SHROOM1, ELN, RNF112, ADAM33, KDM7A, TTC39B, TRMT13, GP6, LACTBL1, ULBP3, RAPH1, C1S, CD276, DUSP8, PHTF2, FBXO36, SFPQ, FCHO2, SPATA2L, BPIFB2, CDC14C, TMED7-TICAM2, SHLD2, DSC2, ZNF528, CYGB, PLPPR2, DRC1, DNAH6, TMEM151B, GDNF, TRABD, VCX2, SPEM2, RBMS3, ZNF717, YJEFN3, SLC25A16, XRRA1, BPNT1, RNF212, STAT4, ZNF525, ADAMTS7, GK, ACBD7, TMEFF2, FAM162B, ALPG, OTOP2, CAPZA2, RAB37, TRAF5, DMRTC1, KIF18B, DERL3, NPPA, FLG, ZNF91, RPL31, PSMF1, TMEM132D, CDKN2B, METTL15, SLC4A1, SLC1A7, FOXN1, GATA4, CEACAM20, CLSTN2, FURIN, TMEM33, ARMC3, PCDHA9, EFHB, SHISA8, KRT73, TNFRSF25, AMN, DNAJC15, KLHDC1, CD302, CREB3L1, KRTAP5-10, SPHK1, DDR1, NCOR1, FPR1, SLC35A2, ZNF326, FGF2, KDM8, C16orf89, ROCK2, MYCL, SMN1, ZNF2, PARP14, CBFA2T2
